Paper: PMC6497722
Source: Rummagene, which extracts columns of genes from supplementary tables. Genes are given as human symbols even where the study used another organism, and not in the table's order.

Column: 41598_2019_43129_MOESM1_ESM.docx-5-Gene_Code
Caption: subdomains with conserved six structural motifs which are essential for polymerase function47 (Supplementary Fig. **S1**)  In-silico structural elucidation of RNA-dependent RNA polymerase towards the identification of potential Crimean-Congo Hemorrhagic Fever Virus inhibitors
Genes (41): ADORA1, ADORA2A, ADORA2B, DRD2, EPX, F10, F2, F7, F9, GPR50, GRIN1, HGFAC, HTR2A, LPO, MAPT, MBNL1, MBNL2, MBNL3, MMP1, MMP3, MPO, MTNR1A, MTNR1B, NR3C1, NR3C2, PARP1, PLAT, PLAU, PRSS1, PRSS2, PRSS3, PXDN, SSTR1, SSTR2, SSTR3, SSTR4, SSTR5, TPO, TRPV1, TRPV2, TRPV4
